Paper: PMC8875684
Gene lists read by software from the paper's tables and supplementary files (Rummagene). Names were converted to human gene symbols, whatever the organism studied; row order is not kept.

Column: ijms-23-02133.nxml--Gene_Name
Caption: Mix (4309155, Applied Biosystems). Sequences of primers used in this study are listed in **Table 2**  Primer sequences used in the studyTNFαIL1βIL10MCP-1IL6IL18COX2IL21CCL5TGFβIL12IL17CCL3IL4IL13HPRT
Genes (12): IL17A, IL21, HPRT1, IL18, CCL5, IL10, IL6, IL4, MT-CO2, IL13, CCL3, CCL2
